Paper: PMC8292626
Gene lists read by software from the paper's tables and supplementary files (Rummagene). Names were converted to human gene symbols, whatever the organism studied; row order is not kept.

Column: dmso-14-3291.nxml--Gene
Caption: and qPCR using SYBR Green are published elsewhere.8,21 qPCR primer sequences are shown in **Table 2**  Primer SequencesTPSB2RIL13CD117CD203cBFGFGAPDH
Genes (6): ENPP3, FGF2, GAPDH, IL13, KIT, TPSB2
